Paper: PMC12830253
Gene lists read by software from the paper's tables and supplementary files (Rummagene). Names were converted to human gene symbols, whatever the organism studied; row order is not kept.

Column: mmc4.xlsx-Sheet1-Table_S4_Primers_for_qPCR_with_reverse_transcription_RT-qPCR_analysis
Genes (15): MSTN TAP1 PLS1 PCNA LEF1 CCND1 TSR1 SFRP2 BCL2 STAT1 FGF2 DCN IGF1 GAPDH ALPL

Column: mmc6.xlsx-Sheet1-Table_S6_Differentially_expressed_genes_between_the_DPC-ExomiR-218-5p_group_and_the_control_group
Genes (1488): RAB6B IL10RA SPIN3 MATCAP2 NGF CCDC3 ATP8B4 HSPA12A DDIT4L SH3YL1 ITGB7 BIRC3 CCDC69 FBLN2 GOLM1 MAFB DSG1 FAM110B FAM43A BATF2 RTP4 LRRC20 FGF11 PM20D1 NIM1K RHOV CD80 EBF4 PAQR3 SCLT1 SLC16A13 IFIH1 ACOD1 KCNJ8 MAK16 MLLT3 IRF8 MEOX1 UBE2L6 CNTN1 IGSF6 LRRC46 ADPRH NLGN3 EYA1 ID2 NAT1 BTG3 LRRC8C ACTA2 PDE7A FJX1 SAMD14 PCMTD1 SLC48A1 ZHX2 GPR162 ABCA8 MOSPD3 COCH KCNJ6 CD36 OLFML2B TGFBR3 GABRG1 CLEC4E LCP1 SLC25A28 UNC119 BCL2A1 GRAMD1B TCOF1 TRIM2 TCF7 CDON ATP7B LIFR TNF URB2 NOD1 ENHO MTCL1 TUB UTP15 ARF5 PDLIM3 DMTN BEND6 RNF114 GPATCH4 ADAMTSL3 G0S2 CEMIP ARHGAP26 PPP1R3E PIWIL2 LGALS3BP TNIP1 ZNF469 GFI1 CCL22 NXPH3 MYO5B AP3B2 SMOX GNAI2 LIMCH1 CYP27A1 PLPP2 OAS3 SPON1 WDR72 VCAM1 P2RX5 EPB41L1 PYROXD2 SERPINI1 TMCC3 GNAO1 LYPD6B F3 PPP4R4 SLC16A6 EPCAM MT-ND2 CASP1 CYGB MLF1 CEP295NL SERPINB7 PCSK5 C4A HES7 TAPBPL NDUFAF4 ZNF483 NOP14 TNFSF13B PNPT1 ANGPT4 NR5A2 NAMPT PRLR NEXN TSPAN11 PRXL2C SLC25A32 GPR84 ITIH3 NR4A1 HMGA1 ADAMDEC1 PLA1A CBLN3 ITGA2 MNDA SLCO2A1 SFRP1 BMF COL17A1 NT5E PDE1A TENT5A NDRG2 IL18 TRABD2B MAT2B SMOC1 DIO2 ARHGEF37 YPEL3 IL13RA2 IFIT2 NEURL1B THBS1 DNMT3B POU2AF3 ALDOC RSPO3 ADAMTS15 CASP10 EXOC3L4 USP25 ISM1 NDP NRG1 ENTREP2 ZNF84 NLRC5 MAGEH1 AGPAT4 MLEC MOK ISOC1 AK1 SLIT1 ACTRT3 FYB1 PRKCQ ZC4H2 MAD2L1BP CSRNP1 TNIP3 SLC16A5 P4HTM KCNIP2 GATA6 ELF3 NTNG1 MYORG ZNF232 TMEM144 CA2 BCAM ACSS2 DUSP2 WIPI1 NFE2 NFKB1 SLC4A4 MEF2C KCNMA1 COL12A1 DNAI7 AFAP1L1 RNFT2 COXFA4L2 PNO1 SERPINB5 MCTP1 IFRD1 RBM12 SFRP2 ERAP1 BAK1 GATA3 LRRTM2 TMEM200A TNFSF8 TTC33 EN2 IL12A KRT75 TLCD2 IGFBP4 ADORA2B MTHFD2 PTGS1 SFRP4 RNF19B STAC3 STAT2 PLEKHA7 RNF144B KMO TMPRSS13 B4GALNT1 NHS PSMA6 PTCHD1 OLR1 ZDHHC14 CCN6 BNIP1 HMCN1 HOMER2 RRS1 DTX3L EDA SLC9A9 FBLN1 PGM5 SH3GL3 ESM1 NFKBIA UBA7 TGIF1 PDK2 NEURL3 TMEM209 NEFM CDC42EP1 HES6 ALDH1A3 ARHGAP10 NMRK1 DRAM1 BRIX1 ARL5B CREB5 C3 UBD FOSB SLCO2B1 UTP4 LRRC36 CD274 PDZD7 EHF PIGB PAX3 FBXO7 FBXO33 IL33R DDX43 ABCA4 PTGS2 EFHB PUM3 TES SPINK2 ZDHHC1 SVIP IL20 SNCAIP LGI2 FAM161B HEY1 SEC14L5 MT-ND1 RRP15 FOXF1 SLC5A3 MXD3 CH25H ICAM1 FGL2 UAP1 SAP30 KATNAL1 MMP13 SLC46A3 CLEC1A EIF2AK2 LOXL1 DENND2D CLEC4F TMEM38A SMAGP LSR PRDM8 SLC7A1 PARP9 CPXM2 BMPER JUN PSMB9 CDKL2 PSMB10 TRIM69 SLC68A1 PARP12 IL1A C2 CD68 SLC7A2 MYH10 MYLK2 SLC8A1 ZNRF2 GLT8D1 SEMA4G CDK5R1 ATP10A YPEL4 SALL2 PAQR6 ACAD11 SPOCK2 BANP LDOC1 MAGIX PHKA2 BEGAIN INHA CTH ARRB1 DAPP1 CD83 MAML3 SLC26A2 MCOLN3 SSPN IFT25 IRF6 ACKR3 TMEM35A PEX11G CCDC148 SP6 WDR25 SDCBP LRATD1 ZNF521 CXCL9 ALDH1L2 NRCAM COL8A1 GRIPAP1 UCHL1 SLC9A5 MALT1 OGDHL ZC3H12B CAMK1D COL8A2 LMO2 CRYAB TRIB1 CA4 ACSF2 EPHA2 SOCS1 SRPK3 NIPA2 C1QTNF12 FAM131A SMAD7 TRIM25 SV2A PRRT2 GEMIN8 SLC6A6 ACSL5 TXNDC9 MAFF SPRY3 AMHR2 SLC25A25 PPA1 TMEM100 CORO6 ZNF592 HERC5 CLSTN3 TMEM106A GNAZ PRDM5 SORL1 EVA1A FSTL4 ROR1 TPPP3 PIANP AREG SLC4A11 TMEM229B JAG1 TRPA1 TTLL5 MT-CO2 DRAM2 MITD1 TRAPPC3L HCN1 GLDN HBQ1 NMI PLET1 WASHC4 RTKN2 PARD6B IRF4 SLC19A2 CYTH1 GPR65 APBA2 MAST1 TFAP2C CRISPLD2 SMURF1 LAYN MED12L TSPYL2 AQP11 SPTB CCND2 RHBDL3 IRF5 L3HYPDH ARSJ PDE4B SKIL DDIT3 VIL1 ENC1 APLNR PANX1 RAPGEF4 RNF224 TSR1 WDR36 EAF2 CPE PRCD FBN2 PGAP1 GCA RUNX3 WHAMM USP15 POPDC1 ENKD1 DIXDC1 TARS1 FMOD ACOT13 YPEL1 MT-ATP8 IRX2 MAMLD1 GFAP SLC2A10 HOOK1 LACC1 DBNDD1 ZNF786 ENPEP RCL1 RGS3 CALCRL MXD4 STAP1 ADAM22 STARD6 APOE SBSPON FOSL1 OTUD1 FAM216A VNN1 EDN2 PAMR1 SEMA4D STXBP1 SOWAHB PEX3 FA2H ACAP1 HPSE2 TRIM14 SAMD9L SYT6 DACT1 MC5R ADGRF1 LTBP1 CELSR2 FAM13A ADAM17 YRDC ITGA9 RSPO1 TCTA PDE8B SLAMF8 TMLHE COQ8A INSIG1 RAB26 BTC RGS7BP DDX52 RASAL1 ZNF423 ESRP1 CCL7 ATP13A5 NPY1R ZCCHC2 SNTB1 SERPINB8 EDN3 FLT1 SORBS1 LIPA PHLDA1 SACK1B NRSN2 LAP3 ABCD2 RRP12 CARMIL3 RGS5 SLC12A5 HEXD NRG4 EPSTI1 MAP2K3 CLGN EMID1 MS4A18 RASGRP2 RBPMS2 AMT VPS37C PYCR1 TNFRSF12A TMEM150C HSH2D SERPINB2 OAS2 IL15 CDKN2D MRPL46 HLF IDO1 CIBAR1 LRRIQ1 WNT5B CASP7 ISG15 DLL1 CD38 GADD45G SLC71A2 PES1 FAM171B NYAP2 POLD4 DSG3 CDS1 FGF1 HSPB3 KDM3A C9 CIB2 CD40 EPHB6 CLIP3 ACSS3 PDGFRA PLCD4 GEM DDX3X SLC25A47 ITGB4 ARAP2 PPM1H PRG4 TCP11L1 KCND1 EEF1AKMT3 FBXO32 SEC16B IL36G HCAR2 TGM2 SNED1 TLR2 MSR1 DUOX2 BDNF ACACB COL23A1 CMTR2 NTN1 IFIT3 KCNMB4 ACYP1 GGT7 PLXNC1 RAPSN PHEX TNN FOXE1 MYO5C CDV3 MT-CYB GGH MMP11 ADGRF5 HCK CA9 FNDC5 ALDH1A2 MT-ATP6 TMEM51 LRRC32 ASPA IGF1 IL17D XKR8 WDR4 RBMS1 RALGAPA2 DHRS9 HSPA2 UTP25 KCNQ5 ZNF296 PIK3C2B DOCK9 IL23A SDC4 TGFA ABTB2 KRT16 CHI3L1 MYCBPAP RBM34 TNFRSF11B AXIN2 NUAK2 HAS2 SLC39A2 TRO IL1B LCMT1 CCDC171 COL21A1 LY86 SLC4A5 ITM2C IRF7 PTPRT DNAJC12 TMA16 TRIM29 SLC26A7 AOX1 BCL2L11 GSDMD FZD5 FHIP1A TMCO4 SESN2 REEP2 NUB1 GREM1 KLHL32 SARM1 LRRC17 SH3GL2 KIF6 PAQR8 RAB19 COQ10B TMEM266 SMAD9 WARS1 CHRNE MALL GRINA CCDC106 TTYH3 HADH C1QTNF3 NUDT18 LDHD TULP2 SLC6A9 ADGRG1 GXYLT2 KLF15 ZC3H12A NIP7 IFI44L IRF9 LCMT2 BEAN1 SPIN4 SELENBP1 CCDC8 FBXW10B MORC3 CACNA1G ADD2 TIPARP PLK2 THBS3 NR4A3 ZMYND15 RHPN2 TRMT10A XAF1 FAM222A S1PR1 WNT2 BLNK SLAMF1 PLPPR2 FBXO43 SUSD4 EXPH5 FMR1 PCDH19 ARHGEF2 TCEA3 ADGRL1 HIVEP3 PNP TNFSF18 ZBTB7C NR3C2 SEL1L3 AQP1 ABCC4 ARHGAP22 PHC1 ISG20 PLXNB3 EFEMP1 ENOX1 LY6G6C RAP1GAP2 SLC25A38 DOCK10 TACSTD2 EARS2 KCNK6 PRMT6 NOP2 DHX58 NR1H4 LGALS9 ANGPT2 TRPC6 MELTF AZIN2 PAPPA2 IER2 TNFAIP3 CNTFR SLC15A3 PLXND1 MXD1 CLCN7 CCDC86 WDR43 SCARF1 SLC9A7 TXNDC16 PSME1 VPS54 LSAMP APOBEC3A GLRB FRMPD3 IRAK3 A4GALT ZFPM2 CPEB4 PRDM1 LAG3 TLE4 IFIT5 NPR3 EDNRB GPAT3 TSPYL5 PDCD11 DLGAP3 MATCAP1 DUSP5 SYNGAP1 APCDD1 STING1 TIMP3 CDC42EP2 CITED2 IFNB1 LGR5 MAK GTPBP1 RSAD2 IFNLR1 TRPM6 DNM1 DRC1 NOS2 KLF4 LPL IFI44 NOVA1 CKMT1B ARRDC4 GCNT2 ADRA2A CLEC2L CXCL11 BANK1 CD207 STON1 KLHL31 SLC7A11 OASL TXNIP MSTN TCEAL4 ID3 ARG1 SHB MOV10 ATF4 CAMSAP3 CDKL4 THBD TDRD9 STX11 TMEM143 SLC38A3 PML IL31RA BDKRB1 ECHDC2 IPPK ABCG4 ATAD1 KLHDC8B PCDH1 MAP3K8 CALM3 ASPRV1 TMEM177 NT5C3A BYSL DAPK2 KDM6B AQP4 GLT8D2 MYBBP1A MACROD2 ABCC3 CFAP263 MTMR11 DUSP10 CLDN1 GNG2 ARMCX4 PLK3 RASGRP3 TAP1 ABLIM1 SP110 LETM2 SBSN PLCL1 PTGER4 REL KTI12 SLC6A2 PCP4L1 TMEFF2 PDGFD TNFSF10 RBM43 HDAC9 LGALS8 NUDT9 KCND3 SPATS2L TNFAIP6 EFHC1 NFKB2 CRABP1 LTB4R SCN1B NYNRIN RRP9 FREM1 DGKH VGF ATP1B2 IL3RA LIF CLSTN2 MST1R TRIM21 ACP3 ST6GAL1 CDH17 GPBAR1 ETS1 FRRS1L CLIC5 HIGD1B GRIN3A SLC15A1 S100A14 FAM13B TLR1 IL1RN STAC2 CNP MPEG1 TREX1 CASZ1 CDH8 NT5DC2 IL6 PTHLH RCAN1 SLC11A2 SACK1G EFNA3 ATP8B1 TSPAN15 ARID5A PLS1 OLFML1 GPR155 IRAK2 PIK3R5 TICAM2 ZNF316 GJB2 FGF12 KDM8 PTPN18 SLC1A3 MYBPC1 IFI35 TBC1D10C CX3CL1 MMP9 ARHGAP44 CGAS RASEF CAPN5 FGF2 CDSN HAVCR1 VAMP2 TCN1 AMER1 CLDN4 XKR5 GAS7 ADAM23 LRP1B MT-CO3 MMP15 POU3F4 ABI3BP ST6GALNAC3 DPP4 DROSHA SEMA3A TMEM132B LNX1 ACSS1 TSPOAP1 S1PR3 NTS PFN2 CLDN6 BLZF1 CDH1 HGF NOP56 PSME2 PLEKHA4 HEPACAM2 CYSLTR1 NHSL2 MTURN MAOB BNIPL NIBAN1 CFAP91 LANCL3 RWDD3 ANKRD33B OTUD4 HMGA2 PAK5 NCALD CDCP1 IL12RB2 GMPR ARHGEF10 ACTG2 SLC25A33 EFCAB11 C5AR2 KLK7 METTL1 SEMA3E PTGES MFAP5 MXRA7 KBTBD8 MAB21L2 APOD TRAM1L1 ARL4C IGF2BP1 PHYHD1 ADCK2 NPFF EPOR LYSMD2 FABP7 HBEGF PPP1R15A KIAA1755 CASP4 PKNOX2 LRRTM4 ITPKC TLR3 SAMD15 ADGRF4 FHOD3 FRMD7 NKX3-2 ADGRB3 AHNAK2 SP100 SPDYA COL2A1 NR4A2 DLX4 MSH5 VAX2 LY75 CPXM1 HSD11B2 CD226 IL1RAP ONECUT2 SV2C PDE1C LGI3 TMPRSS2 RNASE4 NKX3-1 RAI2 HLX CCDC141 MARCHF5 AQP7 PACSIN1 MYO1B NSMF SCN2A GALNT7 SNAP23 TRMT61A STAT1 SHISA2 RNF150 POU4F2 AK9 MPV17L ZNF641 ZNF510 TRIL SLC27A3 RFTN2 DPT GRK5 DEPDC4 NFKBIE SGIP1 PLEKHF1 NFKBIZ B2M AGRN GSC ICAM2 APELA PCBD1 FCSK NOD2 APBB1 AKAP5 BMAL1 EGLN3 XYLT1 NMT2 LUM MAGEE2 L1CAM CCK ACKR1 DSG2 LRRC75A PIK3CD TAL1 FZD8 NHERF4 ZFAND4 ZBTB2 IGFBP5 EPHA4 GREB1L SERPINE1 BRF2 HSPB6 MMP7 BANF2 TAF4B RHBDF2 APOC1 CCL4 NUP210 PWWP2B RPS6KL1 POPDC2 TRIB3 SCUBE3 ARMCX2 CCDC174 TMEM54 ARMCX3 PAG1 PYGL WNT10B FAM171A2 DKC1 PLCL2 RELB TSPAN9 U2AF1L4 WDR3 JAK2 CD101 CHAC1 SERPINB9 FOXRED2 SPATA18 ANKRD45 FSBP CCDC28B MGP ZNF397 PRELP RPF1 RICTOR KIFC3 NEIL2 RET NSUN6 MT-ND4L TMEM8B USP18 MOB3C NUP54 PDK4 DYRK1B EXTL1 NKIRAS1 ZNFX1 HAS1 RERG PTGIR NOL3 DDX21 ANG COLQ ANKFN1 RCBTB1 GSAP PDE3B ZMYND10 BBS7 CBX4 PRKCB SCRN2 GNB3 RNF115 GGT5 FBXL14 CXCL8 SMOC2 SAMD9 ARHGEF25 LTO1 ACRBP RIC3 SLC40A1 RASL11A TRIM16 CLDN5 VIT BACH2 EYA2 AS3MT NOX1 ZNF331 EGR4 CXCL10 GNL2 KHNYN TMEM217 ZC3H12C CPNE4 CCL2 THBS2 HS3ST6 IRS2 HVCN1 WSCD1 GPR63 FNDC4 MAP2K6 ERICH3 DRD1 AFF3 RAB3D CCDC82 MYLIP PPP2R2B TAF1A NINJ1 THSD1 CERS3 CREBRF EML5 EIF4E3 ADGRG2 ZKSCAN4 CMTR1 NICN1 DUOX1 CXCL16 APLP1 AKR1B10 RBM11 HK2 ARHGDIB ABHD15 PLA2G4C ATF3 EIF5 SGK2 CD72 COL9A3 ADHFE1 WNT4 RCAN2 NECAB3 ABCA1 PCNX1 NFKBIB NPTX1 SLC30A1 KLHL29 FAM107A CMPK2 ARHGEF9 BEX3 EPHB1 KLHL13 GAB2 SPEG OAS1 EDN1 MEGF9 BID LMOD1 EPHX2 SEPTIN3 METTL17 KCNAB3 ZNF703 ORM1 ST14 BEND3 GGCT NFIL3 TAP2 N4BP3 MAP2 NT5M KRT17 MX1 ALOX5AP MAN1C1 DNMBP TMEM234 RLN1 AFAP1L2 TSPAN14 TTC12 CTSS SRGN ATAT1 FEZ1 UPK3A HEY2 PLAG1 WBP1 MINDY4 PLAC8 EFNA1 TDRD7 ARNT2 DACT2 ETS2 LIPG GLS2 RASGEF1B GPR85 JADE2 NOL6 GYPC LPCAT2 SSC4D ABCA3 MYBPH CCDC89 METTL13 FLVCR2 RIPK2 FAM47E BMP6 MUC13 TSPYL4 JAKMIP2 BHLHE22 CCN2 CCBE1 SLC18A2 NUPR1 BCO2 CDKN2AIP CSF3 PLEKHF2 CCL5 PARP3 SFRP5 DPP6 EDAR ECPAS FCMR RFX7 ZNF710 CGN TSPAN7 IMP4 CXCR5 INPP4A IL7 RAG1 TNFSF15 DUS3L KLF8 GFPT2 BCAT1 TAPBP OSGIN1 STK32B PELI1 FRZB USP13 SLC39A8 IRGM CA12 ZC3HAV1 RIGI PTGER3 ZBTB8B TPCN1 SYTL5 PGM2L1 PPP1R14A CREB3L2 SAMD5 TM4SF19 PSMB8 ETV7 RGS4 DNALI1 IL18BP HS3ST1 SLC4A2 DSC3 P2RY14 PPBP SLC37A1 IER3 RAB11FIP4 RNF157 SYNGR1 CXCR4 IRF1 CFB CNTN2 GCH1 MUC15 GNAL CITED4 SCN4B IRX1 ABCB9
